Source: Rummagene, which extracts columns of genes from supplementary tables. Genes are given as human symbols even where the study used another organism, and not in the table's order.

Genes (8): ADAM10, APH1B, APP, BACE1, BACE2, NCSTN, PSEN1, PSEN2
Column: v1.xml-Table_2-Gene_ID

Paper: PMC4478197
